Paper: PMC5799303 (part 3 of 6)
Source: Rummagene, which extracts columns of genes from supplementary tables. Genes are given as human symbols even where the study used another organism, and not in the table's order.

Column: 41598_2018_19627_MOESM3_ESM.xlsx-S4_3R4F_AT_pFDR_05_FC_1_5-Unnamed_1
Caption: Supplementary Tables S1 to S12 and S14 to S20
Genes (1820): CIMIP6, ITPRIPL1, C10orf67, REEP2, ALPK2, EBF4, HMGA2, ZNF69, ZBED2, GALNT8, CFAP65, AGBL2, CLU, ICAM3, MYB, TRPC6, CEACAM6, SH3BGRL, DGLUCY, TMEM190, CD14, SERPINB2, STC2, SLC1A3, PRKCA, FBXO15, ADTRP, PLA2G7, APBA2, CFAP70, MMP1, INPP5D, ERICH6, DCHS2, SLC16A13, TSPAN7, ZNF442, NHLH2, DOK7, SCD, BIRC5, KRT6B, ID2, SRPX2, PMFBP1, LY6K, FAM216B, RGS9, HMSD, PPP4R4, EREG, TRIM9, G6PD, SDSL, TET1, TREH, DEPDC1, TENT5C, SCN1B, SLC6A14, SFN, PRSS12, FLNC, ETV4, CYP2A13, NOTUM, DYNLT4, MICAL2, CHI3L2, EMP1, SLC9A3, SLC9A9, ROBO2, NINJ2, SLC7A8, GRM5, THBS1, STEAP3, SEMA3B, DNAH11, PRDM1, CCDC192, PRKCB, BMAL2, UBXN10, ZFP36, ROPN1, PLCXD2, LOC122539214, INSYN1, CHRM3, SPIN4, PIK3IP1, NMB, SDC2, MLKL, CSF1R, GPR37, DAPK2, SOX5, C1QTNF12, MMP10, STAC2, F3, PRRT2, DYNLRB2, HDAC9, TNFRSF10C, ZNF475, MAD2L1, BEST4, NHERF2, JPH2, GOLT1A, ITGA11, S100A7A, DNAJA4, LAYN, PROCA1, NID1, ARHGEF16, DENND2A, LETM2, CCDC78, CYP4F11, ASXL3, IGSF10, AKR1B15, UGT2B7, COL1A2, SYNE3, PXMP4, CYP2A7, RELT, BDNF, DNM3, CENPF, PCDH18, ITGA6, CHAC1, ZNF385D, GAL3ST2, ZNF628, OASL, MAB21L1, CARD11, LGI1, GPR173, NEFL, CDKL1, PBK, RP1, EFHB, BTG4, CCL22, AJAP1, PWWP3B, LYPD2, CXCL10, TEX26, KIRREL3, ACBD7, SLC3A2, PRKAR1B, RAD54L, GALE, FAM13C, ENO4, CENPP, HBEGF, EGR3, SELP, DTL, DYSF, DUSP9, BUB1, CCN2, PCDH9, KDELR3, TMPRSS4, P2RX7, RASGRF2, DEPTOR, PTGER2, PLCB2, SLITRK6, OR7A5, KL, IGFBP5, SLC46A3, SOSTDC1, GLI1, HTR3A, TMPRSS3, VCAN, NCBP2L, ELFN2, C1GALT1C1L, ERP27, SPDEF, WIPF3, KCNF1, PIMREG, RAB5IF, TMPRSS11A, PDE1A, LIF, PDE7A, SPMIP3, MLPH, ARHGEF4, KCNAB2, PRICKLE2, KIF15, CSGALNACT2, C1orf141, LYPD1, NUDT13, IDO1, PPM1H, CXCR4, AKR1C1, KLF12, DPP4, INHBB, TNIK, ELMOD1, CCND2, HK2, C7orf57, GPC3, SEMA3E, ITGAV, RASD1, AQP10, CRYM, CEP112, ST8SIA6, HGFAC, IRX5, RARRES1, GULP1, KCNB1, RUNDC3A, BUB1B, UCHL1, CLSTN2, SLC34A3, ME1, SNTN, CACNG4, TOP2A, MXD4, TMEM86A, UNC13D, CYP4X1, PDE4C, SH2D5, STC1, PRC1, KRT78, VEPH1, VAV3, PKIB, METRNL, ZNF396, TEKT1, FGFBP1, PRR15L, KCNMB2, HCAR2, ID4, CYRIA, WDR54, MDK, DNAI2, TMPRSS7, CAMKK1, NCKAP5, PRMT8, GUCY1A2, FLT1, OLFML2A, TICRR, MUC13, IFITM10, CBLC, MFAP4, STRA6, ASPHD2, WNT10A, ABCA13, HOXB1, HKDC1, CENPE, CTH, FAM107A, TNS3, AURKB, ASPM, C21orf58, TRIP6, TOX, HCLS1, COL4A2, TTYH1, COL1A1, TSPAN2, GAL, NUF2, RERG, PLCB3, IVNS1ABP, CCDC102A, MROH6, OTUB2, OR7C1, SULF1, JAG2, ZBTB16, PRTFDC1, FBXO17, ATRNL1, SMYD3, EVI2B, CYP2B6, EGR1, WNT5B, PTPN22, CKAP2L, PHYHD1, CD55, RINL, CROCC2, RTN4R, DUOX1, SELENBP1, TAGLN, IL24, COL3A1, DDO, CFAP299, EVL, DNAH10, SLC7A11, UNC79, MTFP1, SLC9A2, COL5A2, HSPB8, RTN4RL1, C11orf52, TNFSF12, CUX2, MCAM, PDGFD, LY9, GDF15, LSAMP, AMPH, RAPGEF3, LAMC2, FOXE1, ATF3, APOBEC3H, ATAD2, NCAM1, CCDC200, TIPARP, TMEM67, GSTA1, ADAM12, MTURN, CKB, SPRY4, RBMS3, LRTM3, ANGPT1, C6, CNTN1, MKI67, PALMD, EFHD1, TAGAP, CAPN14, PTN, HS3ST4, SPC24, UAP1L1, AGMAT, CEACAM5, TIAM1, NMNAT2, TNFSF4, NECAB1, DLX4, MEGF10, IL2RG, HEATR9, APBB1, LIMS2, ARHGAP28, DAAM2, FLRT2, ANGPTL4, PCDHB1, ZNF853, SHISA8, GPR162, BEST1, MAL, KIF18A, ULBP1, HYDIN, IL5RA, ADGRB1, KCNH1, VEGFD, ERV3-1, TYMS, COL5A3, ARHGAP33, KLHL25, HJURP, AOX1, AXL, NEXN, FBLN1, GTSE1, NGB, FHIT, COL5A1, SLC22A4, C22orf15, PLAUR, CD86, DCLK1, DAPL1, COCH, CROCC, ANK3, CALD1, ALDH7A1, TXN, CAMK4, CTSV, CLUL1, CYB5A, OSBPL6, RNASE7, ALDOB, ABLIM3, FADS3, C1QTNF3, TTLL12, PCP4L1, ALDH1A3, C4BPB, SERPINA5, SYT8, DONSON, GSTA2, RUNX3, LRRC74B, CLEC7A, HPGD, ZNF771, NT5E, AQP4, UPP1, STK32A, PAPPA, PORCN, TRIP13, COL2A1, ABCD2, RYR3, SYT2, SLC16A14, PLEKHD1, CLDN14, ROBO1, RND1, POU2AF1, SOX6, LMNTD1, PCYT1B, VWA3B, CLCA2, HCAR1, MILR1, HEPH, RSPH9, TNFSF9, ENOX1, ASB9, MEX3B, ULBP2, FYB2, ENTPD8, PIR, CSMD3, SRXN1, CFAP52, FAT3, WDR97, TPM2, NRP1, NR3C2, EFCAB6, SLC51B, NCAPG, RBM20, FAS, BCL3, WNT3A, CEACAM3, SEMA6A, CXCL13, MYL7, S100A9, LRP1B, PNMA6A, RPS6KA5, ATP10A, CATSPERD, LRP8, PLAAT5, FOXI2, RRM2, EDA, DKK1, COX6B2, OLFML3, BCL2A1, C5orf46, NHSL2, FERMT2, USP13, PROS1, CCDC74A, DNAJB13, IL36G, LAMA3, ALAS1, ATP12A, CEMP1, PBLD, CCNL1, SLC13A2, FAM111B, GALNT18, PLEC, NTNG1, PCK2, IGFL3, COL4A6, ANPEP, FOLR1, POU3F1, DRICH1, FGF9, SNAPC2, GOLGA8G, SMOC2, HS3ST3B1, TMT1A, GJA5, SDK1, GLI3, AASS, TNFRSF11B, LRGUK, NQO1, TMEM106A, CDH24, LRRC46, FSTL4, AEN, SLC38A4, DYNC1I1, SCN4B, IFNE, EPGN, CLDN8, PSAT1, FPGT-TNNI3K, IL36RN, SHROOM1, ABCC9, MT1X, C12orf75, FABP12, GARS1, ZNF365, SIAH3, EEF1A2, NR1D1, CADPS2, NOS2, TMEM156, SLC24A3, UGT1A6, CCDC8, GNG4, PAK5, CYBRD1, TEKT4, SLCO1B3, SAMHD1, ATP2A3, KIF7, VASH2, SQOR, IGFL2, UGT2A1, SLC7A5, CCDC171, KIF20A, TFRC, PRR29, ANK1, UGT8, CAPS, PDE11A, H3C8, SELENOP, MBOAT2, IER3, SERPINF1, ADGRL3, NCF4, RHEX, HMCN2, OLFML2B, MT2A, GADD45A, BMPR1B, MORN3, LRRC59, IL31RA, APOD, EPPIN, CDH13, ANKRD1, FGF1, SCNN1G, LFNG, SPP1, CDC20B, COQ8A, ARTN, IL19, DNAH9, ITGA4, GPR132, GPER1, CNIH3, H1-0, CSGALNACT1, KIF4A, IL33R, FSD1L, CYP2A6, FRRS1, PLLP, POU5F1, SNCAIP, ISG15, EGR2, PTGFR, MFSD2B, PTPRT, MAPK11, KCNN4, CYP1A1, ABCC6, CCRL2, PCSK6, NEXMIF, KLHDC7A, ERMN, MGAT4D, DUOX2, CPVL, GASK1B, RAB6B, DOK6, NME9, DGKG, RELB, CAMK2N1, SAXO1, KCNK6, KLHL13, CCDC3, CNN1, COL6A6, TMPRSS11F, NCCRP1, GPRC5A, ADA2, ADIRF, ICOS, SCART1, MYO3B, MANSC1, GPM6B, APOB, CERKL, CDC25B, HRK, PTAFR, ALDH1L2, ID3, SMIM35, PTPRH, F5, FGFR3, KIF2C, TLR4, GRAMD2A, KRT5, TMEM132B, SEMA7A, SSPN, SCG3, FANCB, KLK6, TMPRSS11E, SERPINI1, SH3RF3, HS3ST6, PPP1R18, SECTM1, ALK, IGFBPL1, LPAR5, DOCK10, FLACC1, SH3GL3, PHLDA1, MRGPRX3, CBFA2T3, TPM1, GPR155, MYCBPAP, WWOX, RAB38, ECRG4, PRRG4, PADI2, SSC4D, HEY1, RNASE1, CACNA1D, LMOD1, ACTG2, GPR156, VWC2L, TLE6, RETREG1, ADM2, PON3, SEC11C, ATOH8, GJA4, ENPP3, ARK2C, PPDPF, ZMYND12, CLMP, KLK13, FNDC4, HMOX1, HSPB3, MCF2L2, MND1, CDH2, IL1B, IGFBP7, SLCO6A1, TPCN1, ST6GALNAC2, GHR, SH3BGRL3, EMILIN2, MPPED2, LRRC56, HAPLN3, SLC47A1, FAR2, PPP1R36, RASL11B, RIN1, CCL2, CTSF, CNGA4, ATP6V1B1, REN, HEYL, FOXC2, IGFBP3, TCN2, CD38, APOBEC3A, HSPA6, KCP, RGS20, FIGN, ANTXR2, RASGRP1, LZTS1, SYNGR1, UGT1A8, SKA3, BTBD19, HMGN3, NTRK2, PGF, MRC2, MALL, INF2, LAG3, NAV3, TFF1, TF, VRK2, SPRR1B, DNAH17, LBH, CYP2W1, CNTN3, FOSL1, LOC102725191, LRRC2, FMO5, FOXRED2, IL23A, PAPLN, TMEM45A, RIPOR3, FAM47E, SOX15, OTOP2, DNAH5, ANKH, SLAMF7, TESMIN, DRD1, GDPD3, CPQ, FABP5, EPHA7, ADAM21, ZDHHC15, SDCBP2, PAG1, RBM43, RPTN, TFF3, BTNL8, E2F2, ADAM19, ABCA12, ANKUB1, HES5, KIF14, OMD, SCARA3, FILIP1L, SRL, ERICH5, S100A16, SEC14L3, TRIB3, MYRF, WSCD1, SESN3, DMBT1, PTGS2, FST, DIRAS3, UMODL1, FER1L5, BRINP1, CCDC178, ZC3H12B, BPIFA2, MB, PRKN, RNF223, DNAI1, DUSP4, SERPINE1, RGS4, VSIG10L, TEKTIP1, CDKN1A, COL22A1, SERPINA3, CYP24A1, FAM171B, DCT, PLEKHN1, YPEL2, MYC, DPY19L2, KATNAL2, LRRC66, GEM, TIMP1, LY96, CPA6, SNED1, SPOCK3, KLHL6, CHP2, KLHDC8A, CGNL1, RHOF, TNFSF14, NUAK1, PDCD4, LDLRAD4, EXOC3L4, VTCN1, DPYSL3, KLHL41, IL20, TXNRD1, DUSP5, RSPH14, DPYSL2, CYP2F1, HLA-G, SEC14L5, MAFF, WNT16, HNMT, ZNF704, SLC26A2, TROAP, CCL20, TMC7, VIM, TMEM26, SAXO2, MOGAT2, LAMB2, PDK4, GPCPD1, SORD, GUCA2A, ADARB2, SCGB3A1, SLC16A4, UGT1A7, NHLRC4, APELA, PRICKLE1, SERTAD4, ITGB7, SLC16A11, CCNB1, CAPN6, STEAP1B, PDZRN4, MRAP2, PANX2, PCDH19, ST3GAL4, SCNN1B, LRRC26, GDNF, SLIT1, SULF2, NAMPT, ROR1, CNTNAP3, RBP1, SLC2A5, POLN, DIO1, SUSD4, ALDH1A1, GAS2L3, SLPI, ADAMTS9, NRTN, TCP11, ROS1, ODC1, PDZD4, RUNDC3B, TSPAN6, C14orf132, IL36A, ABI3BP, GALNT5, DACH1, RNF103-CHMP3, IRX6, DEFB1, KCNA2, ARRDC2, CIBAR2, RDH10, BEND5, GCHFR, SEMA6D, ELN, B3GNT8, TLL2, GPR83, IPCEF1, ARHGAP30, TALDO1, HOMER2, CNTNAP3C, DLK2, CNGA3, CLDN11, TUBB3, BTNL9, ALDH2, TIMP3, TINAGL1, TPM4, TMEM92, SPNS2, NMU, ADH4, BBOX1, PGD, FAM131C, DOC2A, MYBL2, CFAP43, GSTA4, MTCL1, SVOP, CFAP157, PSG5, ESCO2, EFEMP1, ABCG2, CYP1B1, MOCOS, SPINK8, PIWIL2, NKAPL, PTPRZ1, C17orf114, DACT2, POSTN, SHOC1, CRACD, PLXNA4, PJA1, CLDN9, NR2E3, TRERF1, GPR85, C11orf24, PRR18, CHAD, SH3TC2, SACK1A, DNAAF8, PRODH, RASAL1, FXYD5, SLC9B1, VGLL3, PTGES, GDF7, ABCC5, HMCN1, LMNA, ARHGAP6, AGBL4, ADGRB2, JAM3, CALHM5, CXCL14, CD200, GNMT, CDH6, ZNF185, SHISA6, ACKR3, ANKRD18B, PSMC3IP, SLC16A12, CTSK, SEMA3D, NEURL3, GAS1, PHYHIP, ADM, ACSS1, CCDC68, STARD9, PLK3, RARRES2, PRLR, PALM, ROPN1B, CEACAM7, WNT7A, VWDE, FETUB, GIPC2, COL12A1, MAP4K4, SLC5A5, GALNT3, LAMB3, FOXN3, SLC47A2, ADH1B, LAMA1, ZNF780A, TMEM212, SCG5, KIT, TSPAN12, HFM1, CACNB4, ALKAL1, ZNF652, PIP4P2, TRO, SMAD9, ERCC6L, LCN2, DNAH12, CLCNKA, FZD7, NUCB2, IRAK1, ALOXE3, GPR37L1, EPB41L3, CRTAC1, HSD11B2, SLC6A2, VSNL1, ANOS1, SPTBN5, MYO7A, ALPL, SPINK1, CCNB2, MELTF, DIAPH3, UNC80, TMC8, CYP4B1, KMO, ANXA9, NNAT, CSTA, MYRIP, ACSBG1, HS3ST1, C12orf56, RNF150, TRHDE, CARMIL3, ADAMTS12, KLK12, HSD11B1, SNTG2, MT3, ABCC3, FAM219A, BLVRB, PPP1R16B, NREP, ADGRA1, RIPOR2, GPAT3, TMC3, TTC28, FGF2, TMC1, TMCC2, SGCD, TNNI2, COLEC10, HHLA2, FAT2, RGN, CRYBB3, TXNIP, CIMIP2B, REXO5, CORO1A, FLRT3, EFHC1, C20orf96, PPP2R2B, NTM, SEMA5B, GGT1, CNTNAP2, DMD, C19orf33, PDP1, CRCT1, G0S2, KBTBD8, NEGR1, RASSF4, LAX1, ARHGAP40, CXCL8, HLF, MMP13, CFD, CCNA2, RNF182, ADH6, TNFRSF10A, LTF, TUBA1B, GALR2, GLT8D2, SLC8A1, FBLN2, CSF2, DLG2, MYL9, CDCA5, CA11, COL18A1, HUNK, ZNF488, STRIP2, HSD17B13, KCNK5, PTTG1, FGD3, INPP5J, CHPT1, CACNA2D1, IL1R2, SHISA9, OSGIN1, ODAM, PITPNM2, DRAP1, GJB6, NHS, ADAMTS7, CDK1, NOTCH4, FAM110B, NNMT, KRT40, LINGO4, ABCC4, SLC23A1, NPSR1, CDH8, ENPEP, TP53AIP1, SCN8A, ADGRF1, NPIPB13, CLDN16, ISG20, NFASC, COLGALT2, CREG2, ACSM3, CHDH, APBA1, RHOV, CDC20, MAN1C1, FOXM1, RAC2, AMTN, KCNC4, PNMA8A, DDIT4L, ST8SIA1, RNF128, PHLDB1, DCST2, MYO3A, DPP10, TMEM37, CARD10, IL17C, TPRG1, GPC6, PDE8B, NEIL3, LRRC51, SERPINB13, PLEKHB1, S100A12, DNAH7, SCD5, FAT4, WFDC6, EPPIN-WFDC6, FAM20A, RAB9B, IHO1, WDR86, TTC16, EDIL3, MYEOV, HOPX, DACT1, PITPNC1, CYP27B1, SLIT3, MMP28, SPINK7, PLAU, SKA1, CCDC180, OVOL1, KRT4, SLC4A4, CXCL3, RET, DUOXA2, MAPK4, PRRT1, S100A8, DRC3, FN1, TBXAS1, NLRP12, EGFL6, ACTBL2, RPE65, CDC42EP2, LRRC71, PTPRD, RAB32, FEZF1, COL4A5, TTLL6, RHCG, MUC5AC, CCNP, CYP4F22, MAMDC2, HMGA1, DCDC1, EFNA5, TRIM47, MMP19, FERMT1, PEG10, FOXI3, PALM3, TTC13, KRT75, GRIP2, FZD2, ARG2, CXCL2, MAPK15, OIP5, SCUBE3, GPR146, HRH1, ADAM22, CAPN13, KCNJ5, KIAA2012, MANEAL, S100P, AGR2, SCGB1A1, HEG1, GALNT12, OGFRL1, ANKS1B, ADAMTS15, HR, TCHH, MACROD2, GPSM1, PEX5L, KLRF1, RCOR2, PRSS3, KLF2, TNC, PENK, TMEM63C, BNC2, CILP, LRRC36, DMRT3, WDR64, KCNJ16, CFAP97D2, CCDC81, IL1RN, CBARP, CDC25C, SOX9, DZIP1L, TUBA1C, AADAC, OLFM4, DNAH6, SFRP1, C11orf96, DIRAS2, EVA1A, FIBIN, TMEM45B, CENPI, HIF3A, PPP1R15A, F2RL2, CAVIN2, MYLK, CAPN9, XDH, MORN5, ADORA2B, MYOCD, GPNMB, LRP5, TEKT2, IGFBP6, WDR49, PPM1L, KIF26B, OVCH2, KCNMA1, RGS7BP, LEKR1, FOXA3, MTHFD2, C9orf50, GPX3, SPATS1, MYOT, MS4A8, EPHX2, VASN, KCNK15, MAMSTR, ZNF598, EFNB3, COL4A1, MEGF6, QPRT, CHST9, ASNS, MANF, SERPINI2, LGR6, CLDN10, KLRG2, RSPH10B2, H2BC14, FAXDC2, RASAL3, RORC, CSRNP1, STXBP6, LRRC18, ADAMTS1, ARHGEF33, LINC02798, GPR137C, EPHX3, COL8A1, CYP26A1, P2RX6, ANKRD18A, PECR, CSF3, SPEG, PPP1R3C, ATP13A5, RGS9BP, MMRN2, GPR161, TENT5B, AK8, NEK2, ADCY2, ANGPTL5, MYO16, PLXDC2, PRRX1, PTCHD4, ETV5, EPHB6, DLGAP5, HS3ST2, PPP2R2C, SPEF1, DSC3, CPNE7, TACR1, BPIFB1, NDUFV2, CNTN5, MYCN, CECR2, ANG, MTARC1, RDH16, S100A7, SLC10A5, MAN1A1, F2R, ANLN, CNTD1, TTK, TLL1, MAP3K8, LRRIQ4, IL1A, SPARC, CHRM4, ADGRL1, BCAM, TRMT9B, MMP7, GRHL3, SPRED3, AKAP12, PRRT1B, DNAAF1, PLK4, GMNC, CYSRT1, ARRB1, SLC4A8, KNL1, CX3CL1, KDR, LIFR, EPSTI1, PLPPR1, SRPK3, TENM3, KIF18B, PLAT, RNF224, PLCB4, CCDC80, TRAPPC6A, LMO4, AIFM2, HTR7, KYNU, C13orf46, TMPRSS11B, PTX3, CEP55, PLEKHG4B, MMP9, CD4, XG, FMO1, PHKG1, IL7R, DSCAML1, TUBB6, PHLDA2, TUB, DMRT1, ELFN1, SDK2, MGST1, FAM131B, SPATA12, NLRP10, DNAH2, NLGN4X, TRAF5, EIF6, ZEB1, VSIG1, POLQ, H2AC11, CMTM7, LDLRAD1, KLF4, SLCO1A2, CCDC187, NEU4, MUC20, PRKAR2B, RPS27L, MYD88, NUSAP1, KDM8, MAPK12, CLCF1, CREB3L1, S1PR5, NMBR, BOC, MB21D2, CNNM1, ARRB2, KREMEN2, SPRR3, TNS1, CFAP47, CSPG4, TGFB1, DYNC2H1, PLEKHS1, SLC52A3, NPNT, MPP2, ALOX15, MMP2, CRYBG2, TRIM55, SLC5A9, HDAC5, SHE, SULT1E1, ACP7, GJA1, NIPAL4, ICAM5, CHI3L1, TGFA, BAX, TGM7, ALDH3A1, LRRC17, SLC19A1, FSIP2, TRPV6, CR1L, LPXN, CEMIP, GAPDH, SH2B2, SCN9A, IRAK3, HMGCS2, SPON2, RNF152, SLC10A6, CDH11, KRT23, PIK3R1, LGR5, NKX1-2, DNAH1, IL6, NR4A1, HAGHL, GXYLT2, NOX1, FGFBP2, MDFI, SLC22A17, ELAPOR1, GJB1, APCDD1, SALL2, FTH1, KLK10, HCN4, GRB14, SYNGR3, VSIG8, PTPRQ, SALL4, LY6H, ANKRD22, PODNL1, CELF2, TGM2, APOE, MXRA5, DLC1, SELENOW, ASF1B, EFS, PLPPR3, SMIM31, SHF, CA2, SPRR1A, RHOU, PHEX, ODAPH, MDM2, JPH3, LMCD1, REEP1, LYZ, CIT, FTL, PYGO1, GSTM2, USP51, IRAK2, SCN2B, ZDHHC14, HLA-DQA2, TNFSF10, SOCS3, SLC10A1, NOX4, SLC26A9, CSRNP3, SH2D1B, CEACAM8, CD36, S100A4, EFCC1, JOSD1, COL21A1, RAB7B, SPAG17, DNAAF6, TUBA4A, ODAD2, PLK1, LHFPL2, TFEB, LOX, PLCD3, ANKRD36C, DEGS2, TMEM270, MEF2C, CYP4Z1, PLA2G4E, RNF183, PPP1R14B, HSPA2, TGM1, TUBB, EPHB1, BIRC3, AREG, MMP12, MRLN, CFAP221, RSPH10B, KNDC1, MFAP2, AQP7, TMCC3, CYYR1, CEACAM1, PADI1, SYTL5, LOXL4, DTHD1, FOSB, AZU1, PAMR1, TENM4, C11orf16, SCEL, DCDC2B, TMEM238L, MTUS2, PSAPL1, DNAH3, MTMR10, NFKB2, PRR5L, HSD17B1, LRRC4C, ZNF709, FRAS1, SLC2A1, HMMR, GADD45G, COXFA4L3, EDA2R, IVL, GARIN4, MTHFD1L, UBE2C, GLI2, FEZ1, SQSTM1, PPARGC1A, XYLT1, STOML3, ECM1, SDC1, RHOD, BCL2L15, CAVIN3, LRRK2, SLCO2A1, C5AR2, RASSF2, NWD1, MCIDAS, IGF1, SLC9A4, TIPE1, AXIN2, SLC27A4, CD69, SYNE1

Column: 41598_2018_19627_MOESM3_ESM.xlsx-S4_3R4F_AT_pFDR_05_FC_1_5-Unnamed_2
Caption: Supplementary Tables S1 to S12 and S14 to S20
Genes (1807): ITGB7, BUB1, GPC3, FBXO15, DCDC2B, CADPS2, FERMT2, NDUFV2, PORCN, IL31RA, LAX1, CSGALNACT1, DUOXA2, RHCG, FAM111B, KLK13, MYC, MOCOS, HSD11B2, CCDC178, TENT5B, IGSF10, DNAAF6, SYT2, KRT6B, CEMIP, PPDPF, SKA1, DDO, RASL11B, CFAP43, F2RL2, FXYD5, NLGN4X, TMEM45B, HSPB8, BNC2, PAG1, SAXO2, CXCL10, WNT10A, ALOXE3, IFNE, WNT3A, PAK5, SCN8A, ABCG2, CERKL, IL1A, IL20, CECR2, CNN1, ZEB1, DZIP1L, EFS, KCNAB2, ZNF652, TMC3, TUBA1B, RNF224, PEG10, UCHL1, COL4A6, PRKCB, FLNC, EGR1, FOSL1, SSPN, TTC13, HS3ST1, ZNF365, LRRC46, SLC10A1, GUCY1A2, PTAFR, EVI2B, LRP8, MAFF, CYBRD1, VRK2, PPP1R3C, RPE65, PCSK6, RASAL3, CARD11, GPR137C, RAB38, ADAM22, RHOU, TGFA, TMPRSS3, ZNF771, CLSTN2, PLAAT5, LRRC26, CCNA2, GJB6, PTGES, CLCA2, PDP1, CHI3L1, BTBD19, APBA1, CKAP2L, KLHDC8A, STC2, GDPD3, NAMPT, SLCO1A2, GEM, SCN9A, TFEB, APOD, DCLK1, ANLN, SLC34A3, RIN1, WNT5B, DYNLRB2, ANK1, GPSM1, PRLR, KLHL41, CGNL1, SERPINB13, RASSF4, GALNT18, AKAP12, CAMK4, RAD54L, JPH2, SDSL, AQP7, CRACD, SLC22A17, SEMA3B, SCN4B, PGF, CNTN1, ME1, IL5RA, OR7C1, GPNMB, ARRB2, NHERF2, HES5, RELB, SPP1, P2RX7, ADGRB1, CAPN14, GXYLT2, ZDHHC15, LMO4, CTSF, UNC79, TIPARP, ICAM5, DIRAS3, MYLK, POU2AF1, XDH, TRIM47, PTN, FOXRED2, PALMD, SFN, LBH, C6, SLC8A1, MTCL1, KRT40, ACTG2, XG, DIAPH3, NKAIN3, ERMN, WDR97, SSC4D, IGFBP3, ARRDC2, CLCF1, ALDH7A1, ERP27, GALNT5, SPATS1, ZNF69, PSAPL1, EPSTI1, MTHFD2, PRSS12, GPCPD1, HJURP, CREG2, ELFN2, ZNF628, CYP2A13, HAPLN3, MYRIP, ADH4, TMC1, DNAH2, ITGA6, LDLRAD4, IGFBP6, PGD, RAB7B, PHLDA2, RNF103-CHMP3, EGFL6, C5AR2, RGS20, CTSK, FOXI3, AKR1B15, RNF128, FGFBP2, PIP4P2, SLCO2A1, DUOX2, SGCD, TIMP1, NCKAP5, PLCD3, CHI3L2, LGI1, AK8, CRYBG2, ROPN1, LMCD1, CSF3, SQSTM1, ESCO2, SPRED3, DNAH10, MUC13, RAB9B, TICRR, DCHS2, LOXL4, MS4A8, FERMT1, FAT3, EREG, DYSF, TNC, SERPINF1, IL6, ITPRIPL1, GULP1, ARTN, PPP1R36, BAX, HNMT, DNAAF8, TLR4, DNAH11, PSAT1, IRAK3, ADAMTS15, BRINP1, DRAP1, MRC2, VSIG10L, TNS1, NCAPG, ASF1B, DSC3, DUOX1, CLDN10, S100A8, METRNL, CYP4F22, TBXAS1, MAMSTR, KIAA2012, TRAPPC6A, CAVIN2, IPCEF1, TIAM1, C11orf52, SLC16A14, SLC7A5, RUNDC3B, MPPED2, GPC6, EPHB1, RAPGEF3, SPAG17, SLC4A4, FIGN, PDGFD, PRR5L, FAM13C, MALL, SKA3, PPP1R18, CD4, IGFBP5, YPEL2, IRAK2, FSD1L, PSG5, SOX15, OLFML2A, FAT2, DEGS2, PLK1, FLT1, PODNL1, ALDH1A3, IGFBP7, LFNG, DCST2, ST8SIA1, LRRC66, COL22A1, BTG4, AURKB, DEPTOR, FTL, MMP2, NREP, GNG4, ATP10A, CYP4X1, H2BC14, MMRN2, DNAI1, AOX1, NTNG1, PTPRT, HEPH, HUNK, ADGRB2, UGT2B7, SCNN1B, CCL22, PTPN22, SERTAD4, ADTRP, PHEX, VCAN, H2AC11, SLC16A4, SMYD3, C1QTNF3, VSNL1, SYTL5, RAB32, CDH24, COL2A1, MORN5, PCDHB1, VAV3, LIMS2, SLC38A4, MEX3B, SNED1, RET, INHBB, DRD1, WSCD1, KIT, PDCD4, NEXN, DAPK2, RUNX3, CXCL2, ARHGAP28, RUNDC3A, IL17C, TFRC, MYBL2, IVNS1ABP, PRTFDC1, PPP1R15A, SEC14L5, ZNF853, GAS2L3, MYO7A, ALDH2, RNF150, SERPINB2, TET1, LRRC74B, SLC5A9, MT1X, CARD10, HS3ST2, RASGRP1, IL36G, LRRC17, NPNT, SELP, VWC2L, NKAPL, RAB5IF, ECRG4, DLX4, AJAP1, IRX5, BMPR1B, GADD45A, FNDC4, ADA2, TNFRSF11B, ADGRL3, PTX3, CENPI, SLC7A8, TOX, SLC16A11, TEKT4, CACNB4, PLCXD2, KCNH1, LMNTD1, SH3BGRL3, ABCC6, EFHC1, BTNL8, SCART1, TCP11, ZNF709, CAPN9, ACP7, S100A12, C19orf33, MDK, CBARP, NNAT, SMOC2, LSAMP, DOCK10, LPXN, PCK2, CYP2W1, EFHD1, KRT23, FEZ1, DNAH9, SPON2, ARHGAP33, LY6H, SEMA6D, HMGA2, JAG2, ZNF396, TUBB3, STC1, MXRA5, PRMT8, MAPK11, CHST9, RPTN, SLC2A5, ANPEP, KCNB1, PRKCA, F2R, MYRF, SHISA8, ADAMTS7, FHIT, TMPRSS11B, EPGN, FAM216B, LRRC36, DLC1, COQ8A, TREH, HMGA1, KLRF1, ARRB1, DYNC1I1, KCNK15, PLPPR1, PAMR1, COXFA4L3, CLDN16, NCF4, PLEKHS1, HYDIN, TF, GLI1, HSD17B13, INPP5J, LETM2, SLC52A3, NINJ2, ANKRD1, GALE, CD38, SCG3, SERPINE1, EMILIN2, CDK1, SCN2B, CD69, TMEM132B, APOBEC3H, HR, PRR29, HMGN3, GDNF, NLRP12, GRAMD2A, HCAR2, MYOT, BCL2A1, HLA-DQA1, ABCC5, MB, HMMR, CLEC7A, CCDC78, PPP2R2C, ASNS, DNAI2, GPR146, CDH2, CDCA5, GPRC5A, TMEM270, ZNF780A, FMO5, CFAP52, VWDE, ULBP2, MAD2L1, GPAT3, PLXDC2, KRT5, TTYH1, RIPOR2, HSD11B1, COL18A1, TXNIP, UGT1A6, SCN1B, SLC26A2, EPPIN, RASGRF2, TMCC3, CCNP, SH3RF3, TMEM212, DOK6, STEAP1B, AREG, NIPAL4, KLHL25, CHDH, VEPH1, FOXA3, USP51, MXD4, PIR, LCN2, JPH3, ANKRD18A, DOC2A, ST8SIA6, COL5A1, ANGPTL5, ZBED2, PIMREG, GALNT12, CPVL, SULF1, CHRM4, RNASE7, SLC23A1, JOSD1, FAM131B, CHP2, SYNE3, RGS9, NMB, TMCC2, TOP2A, TSPAN12, DGKG, DPYSL3, TNFSF10, RBP1, CFAP157, CHPT1, PAPPA, MYEOV, CDC20, SLIT3, PWWP3B, BBOX1, TTC28, GNMT, PTGS2, DNAH12, P2RX6, WNT16, ERICH5, ISG15, AGBL4, EPHX2, ADGRF1, WDR54, NAV3, LINGO4, H3C2, PRR15L, KLK12, TNIK, ZNF704, KRT75, DNAJA4, DUSP4, SLC9A9, CIBAR2, DMRT1, TMEM45A, FAT4, ACTBL2, CHAD, FAM131C, LRRC4C, CUX2, FYB2, FBLN2, APCDD1, FIBIN, C11orf16, SERPINI2, GOLT1A, CPQ, GJA4, LTF, LDLRAD1, FZD2, CFAP65, PLK4, FOXI2, FILIP1L, HCLS1, MICAL2, AZU1, DSE, COL4A2, MGST1, ATP6V1B1, MEF2C, DACH1, KMO, ABCC4, FGF9, KCNJ5, SLC13A2, PDE11A, SHOC1, DSCAML1, POU3F1, SH2D1B, MMP19, PDE8B, FOXC2, MCAM, TMEM92, DENND2A, ARHGEF4, ASPM, S100A7A, TLL2, RNF182, KDELR3, KLF4, SPRY4, CD200, MTFP1, AIFM2, CYP24A1, ZC3H12B, MANF, BPIFA2, NUF2, ROS1, CCNB2, RP1, GUCA2A, ETV4, SAXO1, SYT8, SPINK1, ANKS1B, SLCO6A1, MORN3, CSMD3, IVL, CAPN13, PCDH18, C4BPB, ARHGEF33, RASAL1, WNT7A, RTN4RL1, ETV5, CDH6, PRRT1, DCT, OSBPL6, COL21A1, EPHA7, SHE, HMSD, CCDC68, TXN, SPNS2, LY6K, CCDC3, RNF152, CHRM3, COL12A1, ENTPD8, CCDC80, FRRS1, RPS27L, ZNF488, AQP10, SDK2, ANXA9, USP13, C11orf24, BTNL9, ASXL3, IRX6, FABP12, S100A9, ITGA11, MND1, ENPEP, KCNC4, BEST4, LRRC56, NWD1, SLC22A4, IL36RN, IL24, SCUBE3, APBB1, DCDC1, PROCA1, CYRIA, RHOV, GDF15, TMEM26, EIF6, EMP1, KCNK6, DTL, PTGFR, TYMS, CLCNKA, SESN3, LAMB2, COL4A5, KLHL6, ATP13A5, CATSPERD, TNFSF4, KIF26B, MCIDAS, RAB6B, KCP, PCYT1B, NMBR, STAC2, MMP7, WWOX, UBXN10, IGFBPL1, CKB, TMPRSS11E, ABCC9, F5, SERPINA5, SIAH3, CRYBB3, ELFN1, ZDHHC14, PITPNC1, MAP4K4, DPP10, TPM4, SRXN1, KIF2C, CTH, KLF2, LRGUK, ANGPT1, CIMIP2B, CYP4F11, TAGAP, TENM3, SLC19A1, MAPK15, TCHH, TMPRSS4, AMTN, VASH2, ODAM, CAMKK1, SULT1E1, RNF183, ACSS1, SVOP, GSTA4, MT2A, HK2, MPP2, SCG5, CRTAC1, COLGALT2, CCDC171, TTLL12, ACKR3, EVA1A, UGT2A1, NR1D1, CYP2A6, HEY1, C7orf57, GALNT3, NR2E3, RHOD, FSTL4, TUBB6, DLK2, LRRC71, SPINK8, GPER1, ALAS1, STK32A, LAMA3, LRRK2, PRKAR2B, OSGIN1, ROPN1B, TEX26, G0S2, ZNF442, CNGA3, MCF2L2, FBXO17, PDK4, SUSD4, CCL20, SHISA9, RASD1, TNNI2, GAL, PPM1H, HGFAC, CD14, CCDC74A, BCL2L15, DMRT3, PPM1L, SLC9A3, LIF, STOML3, CYP4Z1, ADGRA1, GPR37, CDC20B, C10orf67, ZNF185, VSIG1, RHOF, CNTN3, DMBT1, KCNK5, AKR1C1, C1GALT1C1L, MTUS2, SPEG, SEC11C, PLK3, TXNRD1, CA11, PPP2R2B, PBLD, GADD45G, KIF20A, LZTS1, CSRNP1, DNAAF1, SPINK7, KRT78, CCND2, CAVIN3, IHO1, GJB1, FLRT2, TINAGL1, FGF1, SLC4A8, STEAP3, CPA6, TFF1, CYP26A1, PAPLN, LRRC18, KIF18B, HFM1, RARRES2, PLEKHB1, H3C3, KBTBD8, MMP10, CSF2, PHLDB1, HPGD, MAMDC2, SLC6A14, KDR, DONSON, ARK2C, TNFSF12, SH3BGRL, SEMA6A, FGF2, ALDOB, HHLA2, SRPX2, FAM107A, OASL, PNMA6A, GRHL3, TMEM63C, MYB, ROR1, TTC16, MYO3B, NLRP10, SLC10A5, FGFBP1, EFNB3, TNS3, NEU4, TAGLN, CSRNP3, EFCAB6, CELF2, PECR, GASK1B, NEK2, CNGA4, LMNA, CHAC1, AQP4, VWA3B, RAC2, TCN2, MELTF, RBM20, PTTG1, PJA1, PLA2G7, FRAS1, CCDC102A, DNAJB13, TNFSF14, CLDN14, NID1, ISG20, CNTNAP2, FAM219A, SEMA7A, TNFRSF10C, IL36A, CDH11, KIF4A, GCHFR, CXCL14, NEXMIF, APOB, NEGR1, FOSB, ST6GALNAC2, APELA, GPX3, CFAP70, TMT1A, DIO1, PDE7A, TGM7, KYNU, IL2RG, PBK, HCN4, ZNF598, SNCAIP, IGF1, MDFI, RARRES1, ENPP3, FLRT3, SYNE1, NUAK1, EPPIN-WFDC6, MYCN, F3, CAPS, ARHGEF16, UGT1A8, BCL3, PLEKHG4B, KCNJ16, DEFB1, IL1B, CBFA2T3, C20orf96, UPP1, SLC9A2, ICAM3, LY9, TENM4, CEACAM5, CYSRT1, ZBTB16, CSPG4, GMNC, LAMB3, SMIM35, MAN1C1, DNAH1, SERPINI1, RNF223, ADH1B, PIK3R1, THBS1, PRSS3, CDC25C, NR4A1, S100A16, TUBA1C, COX6B2, RORC, MYO3A, TUBA4A, HOXB1, TIPE1, MUC5AC, KDM8, EDA2R, GPM6B, CDC42EP2, DUSP9, ADARB2, REEP1, EEF1A2, ACSM3, S100A4, CEACAM6, SALL4, LY96, SPRR3, ULBP1, SLAMF7, SOX6, FANCB, KIF7, FADS3, SNAPC2, GSTA2, TMC7, PLCB4, PXMP4, CLMP, CEACAM3, TP53AIP1, PADI1, SPDEF, PNMA8A, ADCY2, CENPE, PRKAR1B, GPR132, DGLUCY, C12orf75, ATRNL1, LEKR1, CYP1A1, SLC3A2, CDC25B, RGN, PLEKHD1, TRMT9B, NHLRC4, HBEGF, PLEC, PRR18, SPMIP3, DUSP5, CACNG4, TNFRSF10A, CRYM, KCNN4, ID3, NEFL, SLC47A1, PROS1, LIFR, PDE1A, ZMYND12, AGR2, LOX, TMEM37, GARIN4, TSPAN2, C14orf132, NUSAP1, DPYSL2, PHLDA1, ADAMTS12, SCEL, TMC8, GALR2, WFDC6, GTSE1, KCNA2, HTR3A, NRP1, CCN2, SHF, DNAH6, KIF15, FETUB, TUB, MAPK12, ABLIM3, ROBO2, PPP1R14B, UGT8, MKI67, ADORA2B, UAP1L1, CAMK2N1, BPIFB1, TRPV6, LPAR5, IL19, POLN, PTPRZ1, PRICKLE2, PHYHD1, DACT1, RSPH10B2, ID4, IGFL2, CD86, SCD, NQO1, SACK1A, LRRC59, CYYR1, C9orf50, FSIP2, TPM2, ASB9, ELMOD1, HSPA2, PENK, CLDN9, S100A7, PRC1, HRK, FOXE1, SOX5, RGS9BP, PLLP, PLAU, COL6A6, SOX9, ANKUB1, KIF18A, PRKN, DNM3, LRRIQ4, PTCHD4, PALM2AKAP2, NOTCH4, ADM, ADM2, SALL2, AASS, LAMA1, RASSF2, EFNA5, KLHL13, NOTUM, TRPC6, PTPRD, TEKTIP1, SPOCK3, CALD1, CSF1R, OVOL1, DRC3, NCCRP1, HEG1, KIRREL3, INSYN1, BCAM, EFHB, FAS, KCNMB2, AADAC, LAYN, TROAP, LYPD2, TSPAN7, SEMA3E, MAP3K8, PCDH9, ANKRD18B, NHLH2, SH2D5, HMGCS2, SPEF1, MMP12, MFAP2, LRP1B, VASN, CLU, ADIRF, SFRP1, PLPPR3, LAG3, STARD9, HSD17B1, GLI2, FOLR1, PANX2, NUDT13, NT5E, OTOP2, COL5A2, FGFR3, SCD5, HMCN1, GGT1, ABCA12, ACSBG1, STRIP2, KCNF1, SRL, GIPC2, S100P, SLC47A2, ENO4, FER1L5, ALKAL1, CEP112, CR1L, TFF3, SOCS3, IL1RN, TPCN1, MMP28, RNASE1, EPHB6, HEATR9, NTM, SPRR1A, ANKRD22, IDO1, ERCC6L, ITGA4, APBA2, PSMC3IP, SDCBP2, ODC1, NUCB2, SEMA5B, HDAC9, STRA6, PTPRQ, TMPRSS7, CYP2F1, FLACC1, SLC27A4, ANK3, TLL1, SYNGR1, GDF7, UBE2C, SPRR1B, OTUB2, ANKH, ATAD2, DACT2, SLC7A11, TMEM156, TEKT1, MDM2, FOXN3, PRODH, TPRG1, EPHX3, AGBL2, VTCN1, FABP5, NNMT, HS3ST3B1, GAS1, LOC102725191, DAPL1, SH2B2, SH3GL3, SLC10A6, VGLL3, FN1, C11orf96, NHS, COL1A2, NOX4, NME9, FAM110B, RIPOR3, MMP1, ZFP36, EGR2, UMODL1, COL3A1, TNFSF9, ABCA13, MYCBPAP, MBOAT2, CENPF, CLDN11, ABCD2, HSPA6, C1QTNF12, KLK10, BEND5, ERV3-1, CD36, HSPB3, PMFBP1, ID2, INPP5D, TENT5C, NR3C2, POSTN, CENPP, KL, RGS4, CSTA, DEPDC1, FEZF1, CYP1B1, ALPL, ADAMTS9, MB21D2, GPR156, ELN, GPR161, KLF12, SDC1, PDZD4, RHEX, ARHGAP6, IRAK1, ANG, ST3GAL4, DTHD1, CORO1A, NMNAT2, KCNA6, EGR3, HMCN2, MILR1, ADAM19, SYNGR3, RELT, SELENOP, GPR37L1, CILP, TMEM106A, RND1, FAXDC2, OLFML2B, AEN, GAPDH, RPS6KA5, CEACAM7, AMPH, FAM47E, CFAP47, HKDC1, AXIN2, SLC24A3, CNTD1, LAMC2, NKX1-2, NFKB2, CCDC192, XYLT1, CMTM7, TRIP13, NRTN, SPATA12, PADI2, BIRC3, ALDH1A1, DIRAS2, TIMP3, HRH1, ENOX1, EDA, SLC5A5, WIPF3, HAGHL, GPR162, HOPX, MLPH, IGFL3, LYZ, TRAF5, KATNAL2, QPRT, E2F2, HCAR1, EBF4, MANEAL, ANGPTL4, GSTM2, NHSL2, POU5F1, APOBEC3A, CEP55, CYB5A, WDR49, AXL, MYD88, OLFM4, NOS2, SDK1, RINL, TRIM55, AGMAT, TRIM9, MEGF10, CPNE7, NECAB1, CD55, PDZRN4, MTMR10, PTGER2, DLG2, IL33R, PIK3IP1, CLUL1, MYO16, LHFPL2, ZNF385D, NCAM1, SOSTDC1, ANOS1, MRGPRX3, TGFB1, PRICKLE1, NPSR1, GLT8D2, KCNMA1, PRRX1, PALM3, BMAL2, CARMIL3, SHROOM1, DYNLT4, MUC20, CTSV, PRDM1, CACNA2D1, ANTXR2, NFASC, MAB21L1, ICOS, TRIP6, C22orf15, ALDH3A1, SDC2, HIF3A, PITPNM2, UNC80, FGD3, ATP12A, RDH10, ALDH1L2, PHYHIP, OMD, WDR86, IL1R2, BOC, SLC51B, SLC6A2, JAM3, GRB14, SELENBP1, H3C8, NGB, CXCL8, KRT4, EFEMP1, MOGAT2, CNTN5, IL23A, S1PR5, CYP27B1, SRPK3, CLDN8, LRRC2, CYP4B1, MFAP4, KNDC1, PLEKHN1, LGR5, TRO, ROBO1, GLI3, ABI3BP, FST, TLE6, HMOX1, RSPH14, FZD7, MYL9, CDH13, PRRG4, PYGO1, CXCL13, CXCR4, HOMER2, HTR7, MGAT4D, GRM5, SLITRK6, STXBP6, SH3TC2, DAAM2, LRTM3, PKIB, DNAH3, REN, CREB3L1, LYPD1, COL5A3, WDR64, RDH16, PTPRH, DYNC2H1, MFSD2B, APOE, SCARA3, ATOH8, OLFML3, PLA2G4E, SLC16A13, C5orf46, DMD, COLEC10, TRERF1, DLGAP5, TPM1, FBLN1, RRM2, TACR1, CEMP1, TRHDE, CX3CL1, KREMEN2, GPR85, TESMIN, HLA-G, KLHDC7A, IER3, FTH1, MEGF6, FMO1, CCRL2, MYL7, BUB1B, CFD, TUBB, BEST1, ECM1, MANSC1, SNTG2, SPIN4, SULF2, NMU, SLC46A3, GOLGA8G, CYP2B6, ARHGAP40, CIMIP6, KLRG2, PHKG1, SPARC, IFITM10, CCDC187, PDE4C, RCOR2, MLKL, PIWIL2, UGT1A7, DNAH7, ARHGAP30, MACROD2, TMEM67, SLC9B1, EDIL3, DNAH17, TMPRSS11F, CDKL1, CSGALNACT2, ODAPH, TMPRSS11A, PEX5L, KNL1, CEACAM1, CXCL3, NTRK2, MT3, MMP9, EVL, CCNB1, TMEM190, MAL, PON3, LGR6, INF2, DPY19L2, SPC24, GJA1, B3GNT8, OIP5, MRLN, CFAP299, ATP2A3, IL7R, C21orf58, RTN4R, CAPN6, CDH8, GPR173, DDIT4L, GJA5, CRCT1, LRTOMT, FAR2, BLVRB, CFAP221, KLK6, ATF3, BDNF, ADAM21, DNAH5, RSPH9, PLAT, REEP2, OVCH2, SLIT1, EPB41L3, ARG2, CCDC180, PPP1R16B, ALOX15, HLF, SMAD9, RETREG1, CEACAM8, SCGB1A1, KIF14, SECTM1, GPR155, ERICH6, MAN1A1, H1-0, MTHFD1L, ADGRL1, NPIPB4, SAMHD1, SELENOW, SLCO1B3, CALHM5, SHISA6, RYR3, CDKN1A, CNTNAP3, ADAM12, MTURN, SLC9A4, ADAMTS1, UNC13D, FPGT-TNNI3K, CCNL1, ACBD7, RBM43, DRICH1, ALK, SQOR, RBMS3, CIT, PLAUR, MAPK4, TALDO1, TGM2, CCDC81, LMOD1, PPP4R4, EFCC1, PRRT2, MROH6, PALM, FAM20A, ASPHD2, NEURL3, MRAP2, DPP4, PPARGC1A, SLC16A12, FOXM1, SLC1A3, CROCC, ADH6, C12orf56, SLC2A1, NEIL3, PCDH19, NOX1, OR7A5, GAL3ST2, SCNN1G, HEYL, CCDC8, COL4A1, SPTBN5, PLCB2, NOX5, PLCB3, DKK1, DOK7, C1orf141, TEKT2, RGS7BP, CYP2A7, COL8A1, COCH, POLQ, SLPI, CCL2, ELAPOR1, TTK, CNIH3, G6PD, PCP4L1, ITGAV, HS3ST6, VEGFD, TTLL6, GSTA1, HS3ST4, CBLC, VIM, GPR83, SEMA3D, SCGB3A1, PLXNA4, MYOCD, TRIB3, TGM1, CA2, FAM171B, SLC26A9, EXOC3L4, GHR, SEC14L3, CACNA1D, BIRC5, MMP13, SORD, VSIG8, LRP5, CNNM1, SNTN, OGFRL1, ODAD2, HDAC5, TMEM86A, RSPH10B, ABCC3, GRIP2, RERG, ALPK2, COL1A1
